Paper: PMC5952181
Source: Rummagene, which extracts columns of genes from supplementary tables. Genes are given as human symbols even where the study used another organism, and not in the table's order.

Column: fphar-09-00454.nxml--Gene
Caption: protein selection. A panel of 18 proteins was obtained from the selection process (Table **3**)  Final panel of 24 proteins: function and involvement in cancer mechanismsAKT1BAXCYCSGSRGSTP1HK2IGFBP3KRT19PCNAPDCD6RPSASTAT1TRAP1TXNACTBAIFM1PLGRELATYMSDHFRGARTCCDC158GATAD2APSMC2
Genes (24): ACTB, AIFM1, AKT1, BAX, CCDC158, CYCS, DHFR, GART, GATAD2A, GSR, GSTP1, HK2, IGFBP3, KRT19, PCNA, PDCD6, PLG, PSMC2, RELA, RPSA, STAT1, TRAP1, TXN, TYMS
